Source: Rummagene, which extracts columns of genes from supplementary tables. Genes are given as human symbols even where the study used another organism, and not in the table's order.

Genes (4): GAPDH RPS6KB1 TSC1 AR
Column: HEP-75-1123-s002.docx-0-Antibodies
Caption: For additional materials and methods, see the **Supporting Information**  Supplementary Material  Click here for additional data file

Paper: PMC9300126
